Paper: PMC2693348
Gene lists read by software from the paper's tables and supplementary files (Rummagene). Names were converted to human gene symbols, whatever the organism studied; row order is not kept.

Column: v1.xml-Table_3-Locus
Genes (8): HLA-DQB1, HLA-B, HLA-A, HLA-DPB1, HLA-DQA1, HLA-DRB1, HLA-C, HLA-DPA1

Column: v1.xml-Table_4-Locus
Genes (9): IL2, HLA-C, HLA-B, HLA-A, HLA-DRB1, HLA-DQB1, HLA-DQA1, HLA-DPB1, HLA-DPA1

Column: v1.xml-Table_5-Locus
Genes (11): HLA-C, IL5, HLA-DQA1, HLA-A, IL10, HLA-DPA1, HLA-DPB1, HLA-DQB1, HLA-DRB1, HLA-B, IL4

Column: v1.xml-Table_6-Locus
Genes (9): IL6, HLA-C, HLA-DQB1, HLA-DQA1, HLA-A, HLA-DRB1, HLA-DPA1, HLA-DPB1, HLA-B
